Paper: PMC10806268 (part 19 of 167)
Source: Rummagene, which extracts columns of genes from supplementary tables. Genes are given as human symbols even where the study used another organism, and not in the table's order.

Column: mmc5.xlsx-h_all_v2022_1_Hs_symbols-Unnamed_81
Genes (2125): A2M, AATF, ABAT, ABCC6, ABCC8, ABCD4, ABL1, ABRAXAS2, ACAA2, ACADVL, ACAN, ACER2, ACOX3, ACSF2, ACSL1, ACSM1, ACSM5, ACTA1, ACTA2, ACTB, ACTC1, ACTG1, ACTN1, ACVR2A, ACVR2B, ADA2, ADAM11, ADAMTS18, ADAMTS4, ADAMTS7, ADARB1, ADCK1, ADCY1, ADCY7, ADCY8, ADCYAP1, ADD2, ADGRE1, ADGRG6, ADGRL2, ADH4, ADH5, ADIPOQ, ADIPOR1, ADISSP, ADK, ADM, ADORA2B, ADRA1A, ADRA2A, ADRB1, ADRB2, ADSS1, AGER, AGO1, AGO2, AGO3, AGO4, AGPAT5, AGT, AGTR2, AHCYL1, AHSG, AIF1, AKR1C2, AKR1C3, AKT1, ALAD, ALDH1A2, ALDH1A3, ALDH8A1, ALDOA, ALG5, ALK, ALKBH5, ALOX15, ALOX5, AMBN, AMDHD1, AMER3, AMIGO1, ANAPC2, ANGPT4, ANKFY1, ANKRA2, ANKRD13C, ANKRD17, ANKRD23, ANKRD53, ANTKMT, ANXA1, ANXA2, ANXA3, AP1G1, AP1G2, AP1S1, AP2A1, AP3B1, AP4B1, APC, APEH, APOA1, APOA2, APOB, APOBEC3A, APOC2, APOD, APP, APPL1, APPL2, APRT, AR, ARB2A, AREG, ARFGAP2, ARG1, ARHGAP42, ARHGEF19, ARHGEF2, ARHGEF39, ARHGEF4, ARID1A, ARID5A, ARL13B, ARL2, ARL6IP5, ARMC2, ARPC1A, ARPC3, ARPIN, ARRB1, ARRDC3, ARSB, ASAH2, ASCL1, ASIC5, ASNS, ASPN, ASPRV1, ASS1, ASTN1, ASXL1, ATAD5, ATF1, ATF5, ATG14, ATG16L1, ATIC, ATOH1, ATOX1, ATP13A2, ATP13A3, ATP1A2, ATP1A3, ATP1B1, ATP2A2, ATP2B2, ATP2B4, ATP5MC1, ATP5MG, ATP5MGL, ATP6V0A2, ATP6V0E2, ATP6V1A, ATP6V1C2, ATP6V1G2, ATP6V1H, ATP7A, ATP8B1, ATR, ATXN2, AURKA, AURKB, AVIL, AVPR1A, AXIN1, AZU1, B3GNT5, B3GNT6, B4GALT2, B4GALT3, B4GAT1, BAAT, BAD, BAG4, BAG5, BAK1, BANF1, BAX, BBS5, BBS7, BBS9, BCHE, BCL11A, BCL2, BCL2L1, BCL3, BCL6, BCL7B, BCS1L, BDH2, BECN1, BEST3, BGLAP, BICD1, BIN1, BIRC7, BLMH, BMI1, BMP2, BMP4, BMP5, BMP6, BMP7, BMPR1A, BMPR1B, BMS1, BOK, BPI, BPIFA1, BPNT2, BRCA1, BRD4, BRD7, BRINP1, BRIP1, BRPF3, BTBD8, BTC, BTG2, BTN2A1, BTRC, BUD31, C1QBP, C1QTNF1, C1QTNF12, C5AR2, C6, CABP1, CACNA1F, CACNA1H, CACNA1S, CACNB1, CACNB2, CACNG5, CACNG6, CACTIN, CADM1, CADPS2, CALM2, CAMK2B, CAPN10, CAPN2, CAPN3, CAPRIN2, CAPZA3, CAPZB, CARD14, CARD16, CARD8, CAST, CASTOR1, CATSPERD, CATSPERQ, CAV1, CAV2, CAV3, CBLN4, CC2D2A, CCDC22, CCDC40, CCDC88A, CCL1, CCL15, CCL2, CCL22, CCL24, CCL3, CCL3L1, CCL4, CCL5, CCN1, CCND1, CCND2, CCNE1, CCP110, CCR6, CCR8, CCT2, CCT8L2, CD109, CD160, CD1A, CD28, CD36, CD3D, CD3E, CD3G, CD40, CD44, CD46, CD47, CD74, CD81, CD8A, CDA, CDC14C, CDC23, CDC42EP4, CDC42EP5, CDC45, CDH1, CDH19, CDK1, CDK10, CDK4, CDKN1A, CDKN1B, CDO1, CDX2, CDY1B, CDYL, CEACAM1, CEBPA, CEBPB, CEBPG, CELF3, CEND1, CENPH, CENPK, CEP192, CEP43, CFAP263, CFAP276, CFAP44, CFAP53, CFAP97D1, CFH, CFLAR, CGAS, CHAMP1, CHCHD7, CHI3L1, CHM, CHMP1A, CHMP2B, CHMP3, CHMP4A, CHMP4B, CHORDC1, CHP1, CHPF, CHRM1, CHRNA10, CHRNA5, CHRNA9, CHRNB2, CHRNB3, CHRNB4, CHRND, CHST15, CIB1, CIDEA, CKM, CKS1B, CLCC1, CLCN5, CLCN7, CLDN14, CLDN20, CLDN5, CLEC4E, CLEC7A, CLGN, CLIC4, CLK3, CLTC, CLU, CMPK2, CNGB3, CNOT1, CNOT11, CNOT3, CNP, CNR1, CNR2, COBL, COG4, COL25A1, COL2A1, COL3A1, COL4A1, COL4A5, COL4A6, COL6A6, COL9A3, COMP, COPG1, CORO1A, COX15, COX4I1, COX6A2, COX6B1, COX7B, COXFA4, CPLX1, CPLX2, CPLX4, CPSF6, CPSF7, CPT1C, CR1, CRABP2, CRBN, CREB1, CREB3L1, CREBBP, CRIM1, CRIPT, CRK, CRKL, CRLF2, CRMP1, CROCC, CRTC1, CRY1, CRYBA1, CRYGB, CRYGS, CSDE1, CSF2RB, CSMD3, CSNK1A1, CSNK1D, CSNK2A2, CSPG5, CST3, CST4, CTBP1, CTCF, CTNNA3, CTPS1, CTR9, CTSF, CTSK, CTSL, CTTN, CUBN, CUL3, CUL4B, CUX2, CXCL1, CXCL10, CXCL12, CXCL13, CXCL6, CXCL9, CXCR2, CXCR4, CYB561D2, CYBA, CYBB, CYC1, CYGB, CYP11B2, CYP1A1, CYP1B1, CYP24A1, CYP2C8, CYP2C9, CYP2J2, CYP4A22, CYP4F2, CYP51A1, CYP8B1, CYRIB, CYTH2, D2HGDH, DAAM2, DAB2, DAB2IP, DAG1, DAGLB, DAP3, DAPK1, DAPK3, DAXX, DAZ1, DBN1, DBP, DCC, DCLK1, DCN, DCP2, DCTN1, DCTN2, DCTN5, DCTN6, DCXR, DDAH2, DDB1, DDIT3, DDR2, DDT, DDX10, DDX39B, DDX43, DEDD2, DEFB118, DEK, DENND6A, DERL3, DGKQ, DHCR7, DHFR, DHRS4, DHRS7C, DHX30, DHX34, DHX8, DIAPH1, DIMT1, DIRAS1, DISC1, DKK1, DKKL1, DLAT, DLG1, DLG3, DLG4, DLL1, DMRT2, DMTN, DNA2, DNAI3, DNAJA1, DNAL1, DNLZ, DNMT3A, DOCK1, DOP1A, DPAGT1, DPEP3, DPH2, DPP7, DPPA2, DPYS, DPYSL3, DSE, DSG2, DSG4, DSN1, DST, DTNBP1, DTX3L, DUSP10, DUSP12, DUSP15, DUSP22, DUSP3, DUSP7, DVL1, DVL3, DYNC1H1, DYNC1I1, DYNC2H1, DYNLT3, E2F1, E2F4, EAF1, ECH1, EDN1, EDN2, EDN3, EDNRA, EEF1AKMT1, EEIG1, EFCAB7, EFHC1, EFL1, EFNA1, EFNA5, EFNB1, EFNB2, EGF, EGFR, EGR3, EHD3, EIF1AY, EIF2AK3, EIF2B4, EIF4G1, EIF4G3, EIF5B, ELAC1, ELANE, ELF1, ELL, ELL3, EMC6, EMG1, EMILIN2, ENG, ENO1, ENO2, ENPEP, ENPP4, ENTPD1, EP400, EPHA5, EPHB1, EPHB2, EPHB3, EPPK1, EPS15, EPS8, ERBB2, ERBB3, ERCC2, ERCC3, ERCC6, EREG, ERGIC2, ERMAP, ERN2, ERO1A, ESAM, ESPNL, ESRRA, ESYT1, ETAA1, ETF1, ETS1, EVI5L, EXO1, EXOC2, EXOSC5, EXT2, EYA1, EZH2, F2R, F2RL2, F3, F5, FA2H, FAAH, FABP5, FADD, FADS2, FAIM2, FAM3A, FANCG, FAXDC2, FBLN1, FBP1, FBXO11, FBXO2, FBXO32, FBXO4, FBXO45, FBXO5, FBXW11, FCF1, FCGR1A, FCGR2B, FCN3, FDX1, FEN1, FERMT1, FES, FFAR3, FFAR4, FGA, FGB, FGF1, FGF10, FGF11, FGF19, FGF8, FGFR2, FGR, FHL1, FJX1, FKBP1B, FKBP3, FKBP8, FLII, FLNA, FLRT2, FLT3, FMN1, FMN2, FOS, FOXA2, FOXA3, FOXF1, FOXL2, FOXO1, FOXO3, FPR3, FREM1, FRMD4A, FSCB, FTCD, FUT6, FUZ, FXR1, FYB1, FYN, FZD1, FZD6, FZD8, G6PD, GAA, GAB1, GABARAP, GABRA5, GABRE, GALNT7, GALR3, GAPDH, GAPDHS, GAR1, GATA2, GATA4, GATAD2A, GBA1, GBP1, GBP5, GBX2, GCA, GCLM, GCN1, GCNT7, GDE1, GDF3, GDF7, GDF9, GDI2, GEM, GGT6, GH2, GHSR, GIPC1, GIPR, GJA5, GJB6, GLA, GLI1, GLI3, GLUL, GNA12, GNAI2, GNAI3, GNAL, GNB4, GNG10, GNG12, GNG7, GNGT2, GOLGA2, GOLGA8N, GOLPH3, GOLPH3L, GORASP2, GOT2, GPC3, GPC6, GPER1, GPHRB, GPI, GPR137, GPR15, GPR162, GPR18, GPR3, GPR32, GPR37L1, GPR65, GPR68, GPS2, GPX4, GRHL2, GRIK2, GRIN2A, GRIN2C, GRIN3B, GRM4, GRM5, GRM6, GRP, GSG1L, GSK3B, GSN, GSTM1, GSTM4, GSTO1, GTF2H2, GTF2H3, GTF2H5, GTPBP4, GUCY1B1, GUCY2D, GYG2, GYS1, GYS2, H2AC14, H2AC15, H2AC19, H2AC21, H2AC8, H2AJ, H2AX, H2AZ1, H2BC10, H2BC12L, H2BC14, H2BC3, H2BC7, H2BC8, H2BC9, H3-3B, H3-4, H3C15, H3C4, H3C8, H4C12, H4C14, H4C15, H4C3, H4C4, H4C5, H4C6, H6PD, HAAO, HABP4, HACD1, HACD3, HAND2, HAUS1, HAUS5, HBQ1, HCLS1, HCN2, HCN3, HDAC1, HDAC2, HDAC3, HDAC7, HDAC9, HDGF, HECTD3, HES1, HES3, HESX1, HEXB, HFE, HGF, HGS, HHEX, HIF1A, HIP1, HIPK2, HK1, HK3, HLA-A, HLA-B, HLA-DMA, HLA-DMB, HLA-DOB, HLA-DRA, HLA-DRB1, HLA-DRB5, HLA-E, HLA-F, HMGB1, HNF1B, HNRNPA0, HNRNPA1L2, HNRNPC, HNRNPU, HOGA1, HOMER2, HOMER3, HOOK1, HOXA11, HOXA5, HOXB7, HOXC5, HOXD10, HOXD13, HPCA, HPSE, HRAS, HRC, HRG, HRH1, HS2ST1, HS3ST2, HS3ST3A1, HS3ST5, HS6ST1, HSD17B1, HSD17B7, HSDL2, HSF1, HSP90AA1, HSP90AB1, HSP90B1, HSPA14, HSPA1A, HSPA1L, HSPA2, HSPA4, HSPA8, HSPD1, HTATSF1, HTN3, HTR2A, HTR2C, HTT, HYCC2, HYOU1, IARS2, IBA57, IBTK, ICA1, ICAM1, ICOS, ICOSLG, ID2, IDH1, IDH2, IDO1, IFI6, IFNA13, IFNA21, IFNA4, IFNA6, IFNA7, IFNAR2, IFNK, IFNL1, IFT172, IFT46, IFT52, IFT80, IGF1, IGF1R, IGF2BP1, IGFBP3, IGFBP5, IGFBP6, IGSF11, IKBIP, IKBKB, IKBKG, IL10, IL11, IL12A, IL12B, IL12RB1, IL13, IL13RA2, IL17RA, IL18, IL19, IL1A, IL1B, IL2, IL23R, IL26, IL2RG, IL33, IL36B, IL4, IL5RA, IL6, IL6R, IL7R, ILDR1, INAVA, INCENP, ING2, INHA, INHBA, INO80, INPP5B, INSIG1, INSR, IPO7, IQGAP3, IRAK3, IRF5, IRF8, IRGM, IRS1, ISCU, ITGA11, ITGA2, ITGA3, ITGA5, ITGA8, ITGAX, ITGB1, ITGB2, ITGB3, ITGB3BP, ITGB5, ITIH1, ITIH5, ITPKB, ITPR3, ITSN2, IVNS1ABP, IWS1, JADE3, JAK1, JAK2, JMJD6, JUNB, JUP, KANK2, KAT2A, KAT2B, KAT5, KCNA1, KCNA4, KCNA6, KCNB1, KCNE2, KCNE5, KCNG1, KCNH4, KCNIP4, KCNJ15, KCNJ2, KCNK12, KCNK7, KCNN3, KCTD13, KDM1A, KDM5D, KDR, KHDRBS1, KIF11, KIF18B, KIF1A, KIF22, KIF23, KIF3A, KIF4A, KIF5C, KISS1, KIT, KLC3, KLF12, KLHDC3, KLHL17, KLK3, KLRK1, KMO, KMT2A, KMT5B, KRT28, KRT33B, KRT4, KRTAP20-3, KRTAP6-2, L3MBTL3, LACC1, LAG3, LAIR1, LAMA4, LAMB1, LAMB2, LARP1, LARP4B, LCP1, LDHB, LEF1, LEMD3, LEP, LEPROTL1, LGALS9, LGMN, LGR4, LIF, LIG4, LILRA2, LILRA5, LILRB3, LILRB4, LIMK1, LIMS2, LIPA, LIPE, LIPG, LIPI, LMAN1L, LMCD1, LMNB1, LMOD2, LOC102724971, LONRF2, LPAR1, LPL, LRG1, LRIG1, LRP2, LRP4, LRRC19, LRRC8A, LRRK2, LRRTM2, LRTM2, LTBP1, LTBR, LYN, MACROH2A1, MAD1L1, MAD2L2, MAFF, MAFG, MAGEF1, MAJIN, MAK, MAN2B1, MAN2C1, MAP1B, MAP1LC3B2, MAP2, MAP2K1, MAP2K2, MAP2K4, MAP2K5, MAP2K7, MAP3K11, MAP3K14, MAP3K2, MAP3K8, MAP7, MAPK1, MAPK13, MAPK14, MAPK15, MAPK3, MAPK4, MAPK7, MAPK8, MAPK9, MAPRE1, MAS1, MAZ, MBNL1, MBP, MC2R, MC4R, MCAT, MCCC2, MCHR1, MCM3, MCM3AP, MCOLN1, MCOLN2, MCTP2, MDGA1, MDK, MDM2, ME1, MEA1, MECP2, MED1, MED10, MED23, MEF2C, MEFV, MEGF8, MERTK, METTL25B, METTL5, MFNG, MGAT4A, MGST1, MGST3, MICAL1, MIEF2, MIF, MIOX, MKKS, MKNK2, MKS1, MLC1, MLH1, MLST8, MME, MMGT1, MMP14, MMP2, MMS19, MOAP1, MORC3, MORF4L2, MOV10L1, MOXD1, MPC1, MPG, MPHOSPH8, MRE11, MRGBP, MRGPRD, MRPL39, MRPL40, MRPS35, MS4A2, MSH6, MSX1, MT-CO3, MT-ND2, MT3, MTBP, MTERF4, MTHFD1L, MTLN, MTOR, MTPN, MTUS2, MTX2, MVP, MYADM, MYBBP1A, MYC, MYH10, MYH11, MYH7, MYH9, MYL4, MYL6B, MYO10, MYO6, MYO9B, MYOG, MYOT, MYPN, NAA25, NABP1, NACC2, NAF1, NAGLU, NAV2, NBN, NCALD, NCF1, NCK2, NCKAP1L, NCOA1, NCOA6, NCOR2, NCSTN, NDFIP1, NDRG4, NDUFA10, NDUFA13, NDUFA7, NDUFB10, NDUFB5, NDUFC1, NDUFS2, NDUFV3, NECTIN2, NEIL3, NEO1, NES, NEU1, NEURL1, NF1, NFASC, NFE2L2, NFKBIZ, NIPA1, NIPBL, NLGN1, NLGN4Y, NLRC3, NLRP1, NLRP3, NLRP6, NME8, NMUR2, NNMT, NOB1, NOD2, NOG, NOM1, NONO, NOP14, NOS1, NOS2, NOX4, NOXA1, NPAP1, NPBWR2, NPC2, NPFF, NPHP3, NPHP4, NPPB, NPS, NPTN, NPY5R, NQO1, NR0B1, NR1H2, NR2F2, NRAS, NRG3, NRP2, NSF, NSG2, NSMCE3, NSMF, NSUN5, NT5C, NTN4, NTRK2, NTRK3, NTSR1, NUB1, NUDT14, NUDT2, NUP107, NUP214, NUP42, NUP58, NUP62, NUP85, NUP98, OBSL1, ODF2, OGDH, OGT, OMA1, OPA1, OPN5, OPRL1, OPRM1, OR10A5, OR1N1, OR3A1, OR4S2, OR51E2, OR52I2, OR5AU1, OR7G1, OR8I2, ORC3, OSBP, OSBPL7, OSBPL8, OTOP1, OVOL2, OXCT1, P2RX2, P2RX4, P2RX7, P4HA1, PABIR2, PABPC1, PABPC4, PACSIN2, PAF1, PAICS, PAK1, PAK2, PALD1, PAQR3, PARK7, PARL, PARP1, PARP10, PATZ1, PAWR, PBX1, PCCA, PCDH12, PCDH15, PCDHGC5, PCLO, PCNA, PCSK4, PCSK5, PCSK9, PCTP, PDCD10, PDCL, PDE4D, PDE8B, PDGFD, PDGFRA, PDGFRB, PDIA3, PDK1, PDLIM5, PDP2, PDPK1, PDXK, PDXP, PDYN, PECAM1, PELI1, PENK, PEX11G, PFKFB2, PFN1, PGAP1, PGAP2, PGLYRP1, PGLYRP2, PGLYRP3, PGP, PHB2, PHC2, PHF2, PHF5A, PHIP, PHYH, PIAS2, PIAS3, PIAS4, PIBF1, PIEZO1, PIGU, PIK3CA, PIK3CB, PIK3CG, PIK3R1, PIK3R2, PIM3, PINK1, PIP4K2A, PIPOX, PIWIL2, PIWIL4, PKIG, PKNOX1, PKP2, PLA2G10, PLA2G2F, PLA2G4A, PLAAT3, PLAT, PLBD1, PLCB1, PLCB3, PLIN1, PLIN4, PLIN5, PLK4, PLOD3, PLPP4, PLXNA1, PLXNA2, PLXNA4, PLXNB2, PML, PNLIP, PNPLA8, PNPT1, POC1B, POFUT2, POLA1, POLD2, POLE, POLR2A, POLR2G, POLR3D, POLR3G, POMC, POMZP3, PON1, POP5, POR, POU4F1, POU5F1, PPA2, PPARA, PPARG, PPFIA2, PPIB, PPID, PPM1G, PPP1R17, PPP1R27, PPP1R2C, PPP2R1A, PPP3CA, PPP3CC, PPP3R1, PRAMEF9, PRDX1, PRDX3, PRELID2, PRG2, PRIM1, PRKAA1, PRKACA, PRKAG2, PRKAG3, PRKAR1B, PRKCB, PRKCE, PRKCG, PRKCI, PRKCQ, PRKD1, PRKD2, PRKDC, PRKN, PRL, PRMT1, PRMT2, PRMT6, PRNP, PROM2, PROX1, PRR5, PRRT1, PRTN3, PSAP, PSD3, PSEN1, PSMA5, PSMA6, PSMA7, PSMB4, PSMB8, PSMC2, PSMC3, PSMD1, PSMD10, PSMD11, PSMD13, PSMD14, PSMD2, PSME2, PSME3, PSMF1, PTAFR, PTBP2, PTGDR2, PTGER3, PTGIS, PTH, PTK2B, PTN, PTP4A1, PTPA, PTPN5, PTPRA, PTPRS, PUM1, PUM2, PUS7, PVR, PYCARD, RAB10, RAB13, RAB14, RAB17, RAB22A, RAB27A, RAB35, RAB38, RAB39B, RAB6C, RAB8A, RAB8B, RACGAP1, RAD17, RAD23A, RAD51, RAET1E, RANGRF, RAP1A, RAP1GDS1, RAP2A, RAPGEF2, RARA, RARRES2, RASAL2, RASAL3, RB1, RBBP4, RBFOX1, RBM24, RBM44, RBM8A, RBP2, RBX1, RC3H1, RCC1, RCC2, RCOR1, RDX, RER1, REST, RFFL, RGCC, RGS2, RHBDD1, RHBDD2, RHOA, RHOC, RICTOR, RINT1, RIOK1, RIPK2, RIPK3, RMND1, RNASEK, RNF112, RNF113A, RNF128, RNF157, RNF185, RNF4, ROBO1, ROBO2, ROCK2, ROMO1, ROR2, RORA, RP1, RPGRIP1, RPH3A, RPL10, RPL13, RPL15, RPL21, RPL22, RPL22L1, RPL37A, RPLP1, RPS15A, RPS18, RPS24, RPS26, RPS27A, RPS27L, RPS3A, RPS6KA4, RPS6KB1, RPS9, RPTOR, RTN4R, RUNX3, RXFP2, RYR2, S100A10, S1PR1, SAA2, SACM1L, SALL1, SAP30, SART3, SCAP, SCFD1, SCGB1A1, SCHIP1, SCN2B, SCN4B, SCN5A, SCN9A, SCNN1G, SCRIB, SCX, SCYGR6, SDC1, SDCBP, SDHAF2, SDHC, SDR16C5, SEC24A, SEC24C, SEC61B, SEC63, SECISBP2, SELENOP, SEMA3B, SEMA3E, SEMA4G, SENP2, SEPTIN2, SEPTIN9, SERGEF, SERINC3, SERP1, SERPINF2, SESN2, SESN3, SETD6, SETSIP, SFN, SFTPD, SGIP1, SGTA, SH3BP1, SH3GL3, SH3RF1, SHANK1, SHANK2, SHARPIN, SHH, SHISA3, SHOX2, SI, SIK1, SIN3A, SIRPA, SIRT1, SIRT2, SIX1, SLAMF1, SLAMF6, SLC11A1, SLC11A2, SLC12A7, SLC12A9, SLC15A2, SLC15A4, SLC16A1, SLC17A5, SLC19A3, SLC1A1, SLC1A5, SLC22A5, SLC24A4, SLC25A24, SLC25A5, SLC26A4, SLC27A1, SLC27A4, SLC27A5, SLC28A2, SLC2A1, SLC2A3, SLC2A8, SLC33A1, SLC35A3, SLC35B2, SLC37A1, SLC38A10, SLC38A7, SLC43A2, SLC44A5, SLC45A3, SLC4A1, SLC4A11, SLC51A, SLC5A1, SLC5A12, SLC5A2, SLC5A3, SLC5A5, SLC6A15, SLC6A16, SLC6A5, SLC6A8, SLC71A1, SLC7A2, SLC7A7, SLC7A9, SLC8A1, SLC9A5, SLC9A9, SLIT1, SLITRK2, SMAD3, SMAD4, SMAD7, SMARCA4, SMARCA5, SMARCB1, SMARCC1, SMCHD1, SMN1, SMPD1, SMPD4, SMURF1, SNAP23, SNCA, SNCB, SNIP1, SNX32, SNX5, SOAT2, SOCS4, SOD1, SOD2, SOFU1, SORL1, SORT1, SOS1, SOST, SOSTDC1, SOX2, SOX3, SOX30, SOX4, SOX8, SP3, SP7, SPACA3, SPAG5, SPC25, SPDYE10, SPHK1, SPINK2, SPINK5, SPIRE2, SPMIP4, SPO11, SPPL3, SPRN, SRC, SRCIN1, SRSF6, SSNA1, SSX2IP, ST6GALNAC2, ST6GALNAC5, ST8SIA2, ST8SIA4, STAB1, STAC, STAT1, STAT2, STAT5B, STC1, STIL, STK36, STK38L, STK4, STMN3, STON2, STRA6, STRN, STX1A, STX1B, STX2, STX4, STXBP5, SULF1, SULT1A4, SULT1C4, SULT2B1, SUMO2, SUMO4, SUPT5H, SURF1, SURF4, SVBP, SVIL, SWAP70, SYCP1, SYDE1, SYK, SYMPK, SYNE3, SYNPO2, SYP, SYPL2, SYT15, SYT2, SYT4, SYT6, SYT7, SYT8, SYT9, TAAR2, TAC4, TACO1, TADA1, TADA2A, TAF10, TAF9, TAFA1, TAFA4, TAOK2, TAP1, TASL, TAT, TBC1D10C, TBC1D14, TBC1D9, TBCEL, TBL2, TBX2, TBXA2R, TCAP, TCF23, TCF3, TCF7L2, TCHH, TDRD7, TEK, TENM4, TENT4A, TENT5A, TERB2, TERF2, TERF2IP, TET2, TFB1M, TFDP1, TFDP2, TFR2, TGFA, TGFB2, TGFB3, TGFBR1, TGFBR3, THBD, THBS2, THBS3, THBS4, THUMPD2, TIMM21, TLL1, TLR2, TLR3, TLR4, TM2D1, TM7SF3, TMBIM6, TMC1, TMED7, TMEM150C, TMEM177, TMEM201, TMEM39A, TMEM79, TMIGD2, TMOD1, TMOD3, TMSB15A, TNF, TNFRSF11A, TNFRSF12A, TNFSF10, TNFSF11, TNFSF13B, TNFSF15, TNIK, TNNI3, TOB2, TOMM20L, TOP2A, TP53, TP53BP2, TP73, TPM1, TPPP, TPR, TRAF1, TRAF4, TRAF6, TRAK1, TRAPPC4, TREM1, TREM2, TREX1, TRIB3, TRIM25, TRIM26, TRIM32, TRIM35, TRIM45, TRIM58, TRIM6, TRIM62, TRIML2, TRIOBP, TRIP6, TRMT61B, TRPC4AP, TRPC5, TRPV1, TRPV4, TRRAP, TSC1, TSEN15, TSLIG1, TSLP, TSPO2, TSSK4, TTBK2, TTC19, TTC23L, TTC39A, TTC7A, TTK, TTR, TTYH1, TUBA1C, TUBA3E, TUBA8, TUBB2B, TUBB3, TUBB4B, TUBB8B, TWF2, TWIST2, TXN, TXNL1, TXNRD1, TYROBP, TYW3, UBA52, UBAP1, UBB, UBC, UBD, UBE2C, UBE2E1, UBE2T, UBQLN2, UBR5, UBXN8, UCHL1, UCHL5, UCK1, UCP1, UFM1, UFSP2, UGGT1, UGT1A3, UGT2B17, UGT2B28, UIMC1, ULK1, ULK2, UNC13D, UPF3B, UQCC6, URM1, USF3, USH1G, USP17L7, USP20, USP35, USP7, UVSSA, VAC14, VAMP3, VANGL1, VANGL2, VAV2, VAV3, VCL, VCP, VCPKMT, VDAC3, VEGFB, VEGFC, VEGFD, VGLL4, VIPR1, VLDLR, VPS13A, VPS18, VPS25, VPS26B, VPS33A, VPS4A, VSIG4, VWC2L, VWF, WAPL, WASF3, WASHC4, WDFY2, WDR33, WDR5, WIPF3, WNK3, WNT2B, WNT3A, WNT4, WNT5A, WNT5B, WNT6, WNT7A, WNT9B, XBP1, XCL1, XPA, XRCC1, XRN1, YKT6, YPEL5, YTHDC1, YTHDF3, YY1, ZBED1, ZBTB7A, ZDHHC20, ZDHHC21, ZDHHC4, ZEB2, ZFP36, ZFPM1, ZFYVE27, ZNF275, ZNF277, ZNF335, ZNF365, ZNF491, ZNF655, ZNF675, ZNF830, ZNHIT1, ZPBP2, ZW10, ZWINT
